Source: Rummagene, which extracts columns of genes from supplementary tables. Genes are given as human symbols even where the study used another organism, and not in the table's order.

Genes (176): FGFR3, PAK6, SLK, WEE2, EPHA1, TEK, SNRK, TNNI3K, PRKCE, CSNK1G2, DYRK1A, CAMK2A, HIPK2, EPHB4, FGFR1, RPS6KA6, STK33, NEK5, CDKL1, ERN2, MAPK9, MAPK10, RPS6KA3, IGF1R, MAP4K1, TYRO3, FYN, EPHA7, AKT2, MAPK8, IRAK3, MAPK6, NTRK1, SBK3, RIPK2, LTK, MAPK14, MST1R, CILK1, PRKACA, WEE1, STK17B, NEK11, LIMK2, ITK, PTK2, BTK, SRMS, MAP3K2, AURKB, PHKG2, CHEK2, MAP3K9, MERTK, PTK2B, TBK1, FES, TIE1, CSNK1A1L, CLK4, ABL2, MAP3K11, ULK1, RPS6KA2, TXK, PRKAA1, CAMK2D, TNK1, PLK4, MELK, MKNK2, BRSK1, PRKX, MAP4K3, SGK1, PRKAA2, TNK2, NEK9, DAPK2, INSR, NEK2, BRSK2, AURKA, PHKG1, AURKC, MAP3K10, LATS2, STK4, STK3, STK36, MAPK11, FER, MAST3, SIK1, MYLK3, FGFR4, MARK2, SIK2, AAK1, NEK4, PRKACB, PTK6, DYRK1B, IKBKE, PAK4, ERN1, MAPK4, LATS1, LRRK2, MYLK2, CAMK1, FGFR2, EPHA6, LIMK1, CSNK1D, GAK, SIK3, MAP3K19, LCK, BMP2K, TEC, NEK3, STK32B, ULK3, NTRK2, NLK, MAP3K4, EPHB1, MAP4K2, HIPK3, STK16, HIPK4, MAP4K5, NUAK1, MUSK, STK35, RET, BMX, MET, MARK4, MAP3K20, TLK1, CDKL3, MYLK4, CDK7, DCLK3, TLK2, PLK2, STK11, ULK2, RPS6KA1, EPHA4, CDKL2, NIM1K, IRAK4, PLK3, JAK3, RIOK2, CLK2, STK10, CSNK2A2, MAP3K3, PKMYT1, MAP3K21, MAST4, CDKL5, FLT3, STK38L, NEK1, MAP3K12, RPS6KA4, CSNK2A1, STK38, AXL, RIPK1, CLK1
Column: pnas.2607561123.sd01.xlsx-Sheet1-CDD-3013_Occupancy

Genes (91): CREB5, MAP1B, JPH1, PDGFB, PLEKHG3, OGT, IL18, PAX8, WT1, NEDD9, SACS, RAB11FIP5, UAP1, KLF11, GPR161, ARHGEF40, MICAL3, DLGAP4, ZYX, LOXL1, TNFRSF9, KLF13, DCBLD2, TMEM154, NPPB, FLNB, JUND, CREB3L1, RUNX2, DUSP8, ARSI, TSPAN14, SAMD4A, FGF5, CORO1C, FAM219A, TRIO, SYNJ2, CXCL8, ITGA2, MRTFA, SERPINE1, MYBL1, CDK6, PAPPA, DCBLD1, RNF44, FILIP1L, FRMD6, KCNC4, TRAF1, MICALL1, TNC, ELK3, GADD45A, HBEGF, SMURF2, KLF6, LFNG, GDPD5, MYADM, TGFB2, IQGAP3, PALLD, FMNL2, SHTN1, PEAK1, JUN, MICAL2, C3orf52, ATP13A3, DKK1, MYH9, LZTS3, BDKRB2, SLC25A37, LRRFIP1, SERPINB2, CMTM3, PMEPA1, DUSP3, TIMP3, SLC12A4, DUSP1, EEA1, BACH2, SLC22A3, OCLN, MTAP, PPP2R5B, LOX
Column: pnas.2607561123.sd03.xlsx-91_OverlappingGenes-91_common_elements_in_IL1B_vs_Veh_1µM_2728_v_IL1B_10µM_2728v_IL1B_and_1µM_3031_v_IL1B

Genes (1704): EXT1, GCH1, NUP58, SLC25A44, MYH9, HBP1, DYNLT4, GOLT1B, BIN3, PTPRJ, MALT1, SERPINB3, HSPG2, USP40, ACTR3, IFIH1, SIRPA, C6orf132, FGD6, ALCAM, LCAT, B4GALT5, SRF, BID, GPR161, RHBDF1, TNFAIP8, OXSR1, PIGA, FBXW11, BMP2, BMP2K, BAMBI, CTBP2, COTL1, SLC35C1, MSANTD7, TNIP3, SLC25A25, PHRF1, PEDS1, HIVEP1, EDEM3, TXNDC11, PI4K2A, DNAJB9, DDX3X, DNAJC2, LDLR, AGO2, FBXL6, NFKB2, CCL20, PAPPA, ERICH1, ARHGAP28, SNX18, FPGS, AMIGO2, PTS, RCAN1, TSKU, TGM4, AMMECR1L, PRICKLE2, CD59, WNT5A, KRT17, TSPYL2, SPHK1, RBBP8, RBM24, CXCL11, DUSP8, C4B, ZNF668, MRPL39, BACH1, BAZ1A, HIPK2, DCUN1D5, KLF6, PTGER4, FEZ1, POLR3F, TRIB1, NFKBIB, DSE, NFE2L2, FGF7, UBTD2, TANK, CEP43, BHLHA15, NCOA3, MSX2, CDK17, LRG1, ELF4, DTNA, MMP9, RASSF8, MMP3, EGLN3, RAB5IF, CEMIP2, CARS1, RNF145, ELK3, TRIM22, RRAD, GPRC5A, SH2B3, ORMDL3, DDIT4, LRRC59, RAB3B, GALNT2, USP16, TGFB2, IDH3A, PPIF, PALLD, SDCBP, SH3BP5L, MFHAS1, KITLG, LTN1, COL17A1, MAP7D1, SLC7A1, PARP8, GNAI3, GNB1, AP5Z1, GLI3, KIFC3, GJB2, LAP3, TNFAIP2, UBE2E2, SERTAD1, GOPC, CCNT1, SEC16A, LRTM3, CLIP1, SPEN, DNAH5, COQ10B, STOML1, IFIT3, MRPS24, RGMB, ZYX, MORC3, RAPGEF1, SRP19, ANKRD13A, PPP1R18, IL1R1, KLF3, TNFRSF10B, SALL4, HERC5, MOK, SDHA, CHIC2, SSR2, GTPBP4, ARPC5L, MCL1, ADAM12, EPOP, PPP2R1B, INHBA, ARHGAP10, GJC1, CEBPD, PTX3, SNAPC4, PVR, TMEM158, HS2ST1, BDKRB2, NUCB2, ELOA, SRPK1, RAI14, HSPH1, LZTS3, FBRS, GBP1, TNIP1, C2CD4A, MBNL2, FAM110C, GNPTAB, PPP2R5B, SIPA1L3, IRAK2, GPRC5B, STX4, CD276, FADS3, ROS1, S100A11, TIMM17A, LAMP3, ELOVL2, ZBTB46, LYSMD3, KRT34, SCN1B, RFTN1, DNTTIP2, ACER3, SETX, NRAS, CDK9, RNF4, WARS1, SLC16A7, COL6A2, SPRED2, PI3, NGF, EFNB1, MVP, FAM219A, SLC2A1, CHD1, MFSD12, PCSK7, TMEM123, MRPL32, CHMP4B, DIAPH1, LIMD2, TADA2B, TRIM21, IL1B, ALPK2, METTL1, EIF5A2, BRD4, CHI3L1, DDX60L, SLC39A10, MET, MGLL, SMURF2, IGF2BP1, KLF10, CD38, HNRNPH1, KMT2A, RC3H1, SIPA1, WTAP, BIK, PPRC1, NFE2L3, ATP13A3, OSMR, TAPBP, TUBB2B, ACVR1B, SLC16A1, ERAP1, AKT3, MGRN1, KLC1, PTPRH, CEP170B, TFG, NRP2, UXS1, YIPF5, UTP25, ARHGAP26, G3BP1, MAPK11, C1R, MX2, SLC30A7, SLC38A2, OSTC, PTPN14, INO80D, SLC52A2, TAB2, ZNF827, TRAF3IP2, MFSD2A, CSNK1E, SHQ1, FAM193B, SARM1, PMAIP1, UPP1, NPC1, PTPRE, MYO10, MAFF, LIF, TBX3, ABCA1, MSN, SH3PXD2B, KRAS, PID1, NPR1, CHSY1, ZHX2, PFKP, BRPF1, TMEM63B, LAMB3, COL8A1, CSRNP2, OCLN, DNAJA1, NUB1, TSPAN14, SYNPO2, COG3, USF1, MBD2, UBALD1, LARP1B, PSME2, TRAF3, HUWE1, ISG15, WWC1, PTGES, FRMD6, PLK2, CRTC2, HDGFL3, JPH1, RILP, AIDA, TMEM39A, TPRG1L, CPEB2, LGALS1, TMEM51, LACC1, GXYLT2, PXK, HLA-E, PRNP, TNFSF15, TP53I11, MOB3B, NFKBIE, ADAM17, MMGT1, CFL2, CYP7B1, KDM4B, PNKD, ATF5, SLC15A3, MIMS1, NCF2, COL6A1, RHOG, TBC1D23, YPEL5, SLC36A4, SPAG9, SAMD9, CXCL5, SGK1, HAS3, PSEN1, C11orf96, TPST1, ZNF654, RCAN2, CDR2, NIBAN2, PDGFRA, TTC7A, ICAM1, SPINDOC, ACO1, ZNF503, RRBP1, UAP1, TMEM132A, JUND, MASTL, GDI1, TNS1, PAQR3, NET1, INSIG1, ANKRD12, MT1X, SPTY2D1, CHST15, TRIM8, ASAP1, FGF5, HIC1, FILIP1L, LHFPL2, MAEA, TFB2M, SHB, CLMP, LRCH1, EIF2AK3, ATXN7L3, HGS, IER2, MNMIP1, TIFA, C1RL, NBPF9, MAP1LC3B, SLC22A4, FOXF1, GMPPB, GFPT1, GRPEL1, CDKN2B, ITGB8, KLF9, CDC6, VIM, CLIC1, NOD2, MYLK, TGFBR1, EVA1C, DTX2, MAFK, ACTN1, C4A, RAB35, OTUD4, SOCS2, ATF4, NUP153, IL24, BCL10, WWC3, MUC16, SIPA1L1, CLCF1, IKBKB, DDA1, DENND2B, TRAF4, CXCL1, MRPL33, DTX3L, SYTL2, EIF4G2, CEMIP, CCDC82, POLG, SYDE1, ZSWIM4, SVIL, ABL2, TNFAIP1, SNAI2, NID1, RELB, ARRDC3, ZNF622, CCL5, BZW1, PLA2R1, NABP1, SEMA3C, NCOA7, ACSL4, MYO1E, DGKD, TRIM27, MREG, UGDH, TNFRSF12A, TMEM52B, CXCL10, MYPOP, ODF2L, HSPA5, KDM6B, CSF1, LACTB, ITGA1, IGF2R, DHRS3, SLC30A1, GBP5, YME1L1, TOM1, SLC9A1, CCDC93, PDLIM1, ANKLE2, UBR4, CAPZA1, NAV2, AQP3, COL16A1, FAM91A1, CKAP2L, PEA15, EPS8, TASOR2, ATG101, ELL, ACHE, ARHGAP31, PIM2, UBE2C, SLC35G2, ATP6V1C2, SLFN11, SACS, DUSP5, GBP3, SHISAL1, RHBDF2, RUNX2, SMURF1, MAP3K5, SLC7A6, BBLN, ZNF710, BMAL2, PROSER2, RARRES1, GRAMD2B, LRRC32, SACK1G, FLNB, RAB31, RAP2B, RP2, EHD4, TFE3, ELOVL7, EPS8L2, RAB9A, SPATA2, ABTB2, NECTIN2, TNFSF10, STAT5A, HDAC9, REL, GTPBP2, SLC8B1, IL33, EIF5, NR4A3, SMAD1, ATOSB, SAMHD1, G0S2, FBLIM1, CENPT, ARID5A, KMT2B, PPP1R3C, NUAK2, NSUN2, SBNO2, IFI44L, KPNA1, SCML1, ARFRP1, TMEM154, PDE4D, FST, CDKN1A, LRIG1, ETF1, TGFBR3, CYCS, BIRC3, AZI2, ZNF267, MARS1, SYVN1, RRN3, SAT1, NDEL1, IPO5, LTB, CDK2AP2, VNN1, MMP13, TGM2, CCND3, ARID5B, ZMIZ1, UBE2B, EXOC8, TMBIM1, XPO6, MAGEA6, ALG2, ZNFX1, TLE1, CNTNAP1, MAMDC4, ADSS2, MARCKSL1, MT1E, C3, TANC2, HJURP, AHR, CYLD, PPFIBP1, PLEKHM1, CREB5, CMTM3, IL4R, RASSF1, CAPN2, OAS1, EXOC3L4, TDRD7, GSPT1, HAPLN3, HLA-A, SERPINE2, MTF1, SASH1, GORASP2, GDPD5, SLC39A14, DXO, PTK2B, KCNC4, KSR1, ZNF707, DNAJB5, AKR1C1, NXF1, LENG1, PLCB4, USB1, SLC2A3, USP28, BCAT1, EHD1, DNPEP, CXCL6, MAP3K8, BCAR3, IFI35, CDC42BPB, KDM5C, SPRY1, GFPT2, ATP2B1, HMGA1, ATP6V0B, NUP62, OTUD1, TOR1AIP1, EDEM1, TFPI2, DNAJC1, TRIM14, MTHFD2, STK38L, ZDHHC5, NPTX1, MN1, ETV4, SLC18B1, SOCS5, GATA6, GAB2, HELZ2, ING1, PIK3CD, SLC41A2, TSPAN18, CYTH2, SETD1B, TNFRSF11A, GOLGA2, PRRC2C, MTSS1, STARD13, TBC1D9, SRGAP1, HK1, BBC3, STX2, CSF3, IER3, DAPK3, NFIL3, SRFBP1, JUNB, MMP10, OAS2, TIMP3, FTH1, WNT16, KPNA4, MAN1A1, IL7R, NFKBID, TUBB6, LYRM4, SELENOK, ZBTB21, BASP1, CPEB4, XBP1, IFI44, FCMR, SLC16A2, FAS, DAXX, LIMD1, SERPINB2, TIMP1, HLA-B, SOCS1, NINJ1, VEGFA, LRRFIP2, CDCP1, PTK2, LCN2, ETV5, ABCF1, TWIST2, HOXA3, EIF1AD, PPFIA1, PERP, ADM, TBX2, DUSP6, FRMD4B, NAMPT, SAA2, TIPARP, SSR1, MEX3D, PRMT1, ATF3, PML, SLC7A2, HINT3, DPH3, OGT, NRIP1, ADRM1, PDCD5, PTAFR, IL4I1, ZNF286A, CYTH1, STX5, RUSC1, COXFA4L3, SF1, COL4A2, LITAF, TNFRSF1B, PPP1R15B, GSK3A, CCNJ, YWHAG, ELL2, CDC14A, TAP1, SERPINB8, OPTN, CDK6, S1PR1, ETS1, MYB, TMEM217, PIKFYVE, FGF2, FNDC3B, ARID3A, TP53BP2, CDC42EP4, IGSF3, MICAL3, IRGQ, IP6K3, TVP23B, JPH2, CITED4, B2M, MSANTD3, RHOQ, TLE3, IRS2, LGALS9, MAP4K5, AAGAB, EIF1AX, NOP16, AKT1S1, IFIT2, PICALM, BACH2, GRWD1, CASP10, SLC2A6, SP100, DPP4, SLC25A28, MEIS1, PIM1, KLF16, FOXJ2, PIGV, FOXO3, KCTD5, RNF114, FAM20C, AKIRIN1, SURF4, BRD1, PDP1, STRA6, GPX3, YTHDF1, ABAT, PNPLA8, PALM2AKAP2, TLNRD1, WSB1, VEGFC, HK2, TBL1X, DYNC1H1, SBDS, VTN, HLA-C, PRDM1, COL4A6, CD9, CDC25A, CA8, SLC43A3, DUSP1, TBC1D22B, TNFRSF9, CSRNP1, SDF2L1, RAB1A, MAP1B, BLOC1S3, ZFC3H1, SLAMF1, ZFAND2A, ZNF697, CTSS, PTPN1, TBP, FZD8, OAS3, UBE2E1, BNIP2, GLIS3, IL6ST, RAB32, DUSP4, PNRC1, ITGAM, NDRG1, DRAM1, ARHGAP42, DLGAP4, CELF1, HMSD, CMPK2, HYCC1, USP18, RMC1, ZNF469, STK10, GATAD2A, BHLHE41, SEC61A1, MYD88, SH3GLB1, RSAD2, KCTD10, STK17A, CBFB, DPH2, ANKRD10, TPRA1, SYTL4, IFIT1, COPA, ARF3, STAT3, PREB, ZFP36L1, TNFSF18, PDZK1IP1, HPCAL1, PTPN2, FOSL1, ZCCHC2, SLMAP, PTGS2, ZNF281, PPTC7, SCYL1, IQCK, TRIO, DNER, ZNF319, NECAP2, CEP350, IL1RAP, TNC, DCBLD2, RNF126, CDH3, NNMT, EPAS1, EVA1A, RPS6KA3, PRRC1, GABARAPL1, ABCC4, DUSP3, SPNS2, MAPK6, TRIM36, TDO2, STAT1, SLC22A23, GPR176, RNF24, SAA1, NIPA2, MYBL1, PMEPA1, LARP4B, FLI1, VCL, CRAMP1, ST3GAL4, CLIP2, A4GALT, HMGA2, IL6, MAP2K1, FBXO32, GABPB1, LOXL2, CAB39, HIVEP3, NFKBIA, TAB3, PANX1, ESM1, TUBA1C, PARP14, SERP1, MNT, LAYN, USP36, GAK, P4HB, PPP4R2, RCE1, SH3RF1, WNT7B, QKI, NMNAT2, ITGA5, RFLNA, SAP30BP, PCDHGC3, ISG20, JUN, PAX8, ADGRA2, TMEM171, TNFRSF11B, NAA50, NT5C2, ENOX1, GBP2, ANO9, NIFK, EPHA4, ACTBL2, SLC43A2, POLR3D, SQOR, RELT, AEN, CXCL8, CA12, CFB, ADAR, ADGRL2, USP43, LSR, FAM177A1, PHLDA1, NIBAN1, PGM3, MARK3, SEC14L2, TBC1D1, PARP12, IFNAR1, ZNF703, SMG1, SGPP2, PRR5L, BMP1, MAP3K11, RBMS1, TNFSF9, COLEC10, FMNL3, TOR1B, KPNA2, BDKRB1, ZNF408, NKX3-1, SNAI1, PDIA5, CCNT2, TBC1D12, FMNL2, RIPK2, VMP1, APOBEC3G, USP31, PDE8A, MICALL1, IFI6, MIDN, ROR1, ZEB2, GOLGA4, SLPI, NBL1, PPA1, PLPP3, RNF25, DTX4, ECE1, ARMC5, ARSI, CEBPG, SYNGR3, UBE2D3, RASGRP1, SAMD4A, TRIM56, MYO1B, BATF3, VAV2, ARNT2, PITPNA, CCSER2, TBK1, WNT10A, HIVEP2, GPR37, IL7, UGCG, CLIC4, NCOA4, RTN4, ZBTB7C, ERN1, MEF2D, SEC24D, NUDCD1, FMR1, HBEGF, SELENOS, NFKB1, CYP24A1, LHFPL6, C1QTNF1, AFF4, KREMEN2, GALNT9, KCTD12, PPARGC1B, ELK1, SLC39A8, DUSP16, CTDP1, SLC25A22, BST2, GADD45A, CYP27B1, ZC3H12A, ABI3BP, ATP1B1, FLRT2, HSP90B1, FICD, IER3IP1, BCL9L, RCN1, UGP2, CDC42SE1, NEDD4, TRIM47, ADGRB2, LRIF1, ARL8A, INA, ZNF672, TMED7, MEX3B, NR3C1, FAM107B, ESRRA, RAB11FIP1, BLZF1, ZNF598, EIF4A1, SLTM, DENND2A, PRICKLE3, RND3, PRKCD, DPYSL3, TRIP10, ZNF792, TPM1, RLF, FBXW7, SWAP70, CFLAR, PITPNB, PFKFB3, OGFR, PTRH2, MEAK7, PISD, KLF2, SPSB1, ABL1, AKIP1, EGLN1, ATRNL1, MIS12, SPRY4, VPS37B, BICDL1, NAB1, CEBPB, APOL6, OGFOD1, SCYL2, RBM7, SMIM12, USP53, RAB6A, ETV6, CSRP1, PNPT1, EVI5, MTRR, TNFAIP3, GNA12, SECISBP2L, CGNL1, CASP7, IGFBP7, CLK3, NOCT, WNT4, BMPER, BCR, TYMP, MOB2, EPHA2, MT2A, ARF1, LRRK1, KDM3A, PHACTR1, TDG, SLC71A2, ZC3H12C, PPP3CC, CXCL3, RUNX1, B3GNT4, CHPF2, TRIM37, ACOT9, SERPINE1, EPG5, DKK1, ARHGEF2, XAF1, NPAS2, POU2F2, DMD, DHX58, TRAPPC10, MED10, IL15RA, MXRA5, MCFD2, ABI1, DNTTIP1, IL18R1, APBB2, LRRC8A, TAP2, LBHD2, CRK, SRC, P3H2, PHLDB2, TRPA1, ELOVL5, HIF1A, TRAPPC14, PIK3CA, WFDC2, FRMD8, GPRIN1, CCN3, HECA, ZC3H3, IL11, ZFAND3, BTN2A1, NPPB, PIEZO1, GNL3, CD40, FOSL2, KIAA1217, C6orf62, DENND5A, KLC2, GSK3B, VAPA, OSBP, NANP, ATP2A2, ADAMTS1, CSPG4, CD82, WHR1, GPR157, SOCS3, NBPF14, JMJD6, PSMB9, PARD6B, TBC1D10A, C3orf52, GNAI1, SMIM13, TNFSF4, ZNF655, FHIP1A, IQGAP3, HNRNPAB, COL5A2, AK4, ZFP36L2, HYOU1, VDR, C22orf23, LRCH4, HLA-F, TICAM1, MYDGF, SERPINB4, SAMD9L, CLDND1, NCS1, SLC22A3, SAMD8, ITPR2, LTBP2, CXCL2, IRF1, PPP2CB, PSMB10, NFKBIZ, CDC42EP1, ETS2, CTSB, STEAP4, B3GNT2, DNAJC5, CBARP, SLCO2A1, IL18, ROBO1, PDLIM4, WDR43, WAPL, NAV3, MSC, CLDN1, COL27A1, TUBB2A, DGCR8, CYRIB, GDF15, FDCSP, DCP2, THBD, MAP3K9, PBX4, HERPUD1, S100A16, BTG3, DUSP10, MYO9B, CD70, MAP4K4, PEAK1, PDPN, LUZP1, SPP1, CASZ1, SAV1, SPOCD1, PATL1, DGKH, HEY1, SMTN, SYS1, GPR37L1, MMD, SEC24A, FERMT2, PLAT, RRAS2, ZBTB7A, DNAJC3, FOXK1, CCDC71L, RAB43, FUT8, RPF1, MPP3, MAFG, IL32, RAPH1, VCAM1, EIF2S2, YBX3, DGKE, LYPD6, PHLDA2, RAB27A, SLC25A29, BIRC2, PLAUR, ALDH1A3, WDR45B, HM13, SPTSSA, BAHCC1, PLXNA2, ERRFI1, ZNF207, PIM3, SSR3, R3HDM4, NEDD9, ADORA2A, SERPINA1, TMX4, SLCO3A1, IER5, TP53INP2, LDLRAD3, TAF7, PDCD10, EGFR, TSC22D4, STK35, N4BP3, MAPK7, COL4A5, PLAU, ELF1, RHOB, ITGA2, LCOR, SLC30A4-AS1, TRIM25, C1S, CRISPLD2, UFM1, SUCO, RAP2A, DNAJB11, PLD1, SKIL, NRP1, MGAT2, OLR1, MEX3C, PTP4A2, NUS1, WDR62, GTPBP1, ENTPD7, TNFSF14, KLF5, FAM110B, SLFN5, ARHGAP17, RAB11FIP5, SLC11A2, STAT6, PSD4, KLHL5, CAPN15, MARCHF3, SFPQ, SEMA4B, SEC61G, HDGF, EFNA1, AREL1, HYCC2, SORBS3, MUC1, VPS37A, AGFG1, STOM, HRH1, DMWD, PPP1R12C, SLC12A7, TMEM184B, ELF3, MAPKAPK2, MLXIP, S1PR3, CD55, TAF13, PLA2G4C, RELL1, LYN, ROR2, ETV3, CCDC186, PLEKHO2, SOD2, TUT7, CBL, SMAD3, MED14, NOTCH2, TFPI, DENND3, EBI3, SHFL, IFNGR2, PTPN12, GREB1L, ARFGAP3, PTPRK, BMPR2, CYP1B1, PHF10, TMED5, HSPA13, SMOX, FEM1C, RAP1B, MRTFA, PNRC2, MTAP, GLCE, ABHD17C, TSSC4, PLSCR1, USP42, MAP2K3, CREB3L2, ITCH, SLC25A37, ATAD3B, TGIF1, PTBP3, OSR1, ZBTB17, H3-3B, CLINT1, NEDD4L, ZSWIM8, SETD7, APAF1, RWDD2A, LARP6, FRMD4A, MMP1, HOXA4, IFNGR1, PLK3, PITPNM1, SEL1L, ARRDC2, WT1, CCDC9, APOL2, TMF1, S100A3, FMNL1, ARHGEF40, ADAMTS6, SHROOM2, ZFYVE1, KIF1B, SEMA7A, CAP2, CCL2, CBLB, RAB8B, SAMD4B, JAK1, NIN, MIER2, USP9X, AFF3, SUSD6, SLK, CANT1, SP110, SYNJ2, SLC22A2, SLC12A4, UBE2F, NMI, BNIP3, MICAL2, CD44, DHX8, IFIT5, ST3GAL1, ARHGAP40, TMEM87B, CLSPN, RIPOR3, HERC6, CHST3, WNK4, IFNE, AFAP1, NAPG, KLF11, DDX60, SLC39A13, MX1, DCBLD1, SECTM1, BAK1, SH3RF2, ARFGAP1, SMS, TOP1, DDX21, GBP4, SDC4, SMNDC1, PTPN11, CCBE1, TRAF1, LIG4, TRIM16, DDX5, DERL2, ZNF217, THBS2, IKBKE, TRIM11, EIF1, PDCD1LG2, NXT1, HES4, CHAC1, OSGIN2, UBALD2, COL7A1, CRY1, TTC39A, IRF2BP2, CHST11, CD58, INSIG2, ATXN1, CCL7, ZNF143, TMOD3, TMEM165, DDR1, DYRK3, NRG1, CACNG8, RIOK3, MYADM, IL1A, DUSP7, ARF4, BMAL1, NCEH1, ISOC1, CD47, SS18L1, GOLGA3, STAT2, LIMA1, ASB6, TNFRSF21, MGAT1, MB21D2, LOX, EDNRB, OASL, B4GALT1, UBE2L6, EPSTI1, RNF19B, ITGB3, BHLHE40, ENC1, AMPD3, MED15, ADORA2B, IRF7, PRDM8, EFHD2, CNOT12, RELA, TMEM127, URGCP, TAOK1, UCK2, PNMA2, SLC4A7, SHOC2, TNFAIP6, SPRED3, SOX4, ANXA5, BCL3, MANF, UBE2Z, PPP1R15A, CUX1, KLF13, USP12, EYA3, AKR1B1, ETV7, UBE2H, ITGAV, SLC12A8, PDLIM7, MELTF, MARCKS, GRAMD1A, BICD2, BICC1, ITPRIP, RGL1, LFNG, CCNL1, PHF8, FAM167A, PDE4DIP, SLC16A3, RASA3, COL4A1, CSNK1G1
Column: pnas.2607561123.sd03.xlsx-91_OverlappingGenes-Unnamed_2

Genes (141): RIPOR1, DUSP8, PDGFB, ELK3, RAB11FIP5, RUNX2, GADD45A, SLC22A3, SACS, CORO1C, IQGAP3, ATP2B4, IL18, C3orf52, TIMP3, MTCL1, MYH9, FGF5, CDC42EP1, TNFRSF12A, MAFK, MICAL2, MYBL1, KRT80, KLF13, CDK6, KLF11, TNC, MAP1B, DCBLD1, DCBLD2, BDKRB2, EEA1, MYRF, TRAF1, TGFB2, TGFBR2, ARHGEF40, HSPB8, LOX, FAM219A, DUSP4, FLNB, SAMD4A, FILIP1L, DLGAP4, DMPK, FOXK1, SMURF2, ARSI, DUSP3, CAPRIN2, PAX8, SPEG, LRRFIP1, FOSL1, IER3, ANKRD10, SLC25A37, KLF6, HBEGF, KCNC4, ENO2, ITGA2, OXTR, PLEKHG3, KLHL29, ETV4, TUBB2B, RNF44, UAP1, MRTFA, MCAM, CCDC9B, PDLIM7, NPPB, MICAL3, ZYX, DNAAF9, SHTN1, CAMK2A, HSPG2, SRGAP2, ATP13A3, MEX3D, PEAK1, SYTL2, DKK1, SYT11, CARD10, TMEM154, TSPAN14, CREB3L1, MAP7D1, SYNJ2, CREB5, IRF2BP2, MYO9A, PAPPA, LZTS3, GDPD5, PALLD, LOXL1, WT1, MTAP, AHNAK, GPR161, DOCK5, LFNG, MYADM, CMTM3, FRMD6, FMNL2, SERPINE1, PMEPA1, OCLN, OGT, PPP2R5B, TNFRSF19, SHISAL1, CXCL8, TRIO, SLC12A4, NCOR2, DUSP1, PRUNE2, MBNL2, JPH1, JUND, NAV1, FAM171A1, NEDD9, TRIM47, BACH2, MICALL1, JUN, SERPINB2, TNFRSF9, PHLDA2, RNF19B, TTLL7
Column: pnas.2607561123.sd03.xlsx-91_OverlappingGenes-Unnamed_3

Genes (1448): TUBB2B, AHDC1, PIDD1, NECTIN2, ZNF134, RIPOR1, CHMP1A, ILK, FSCN1, USP31, ADAMTS6, SMTN, ARNT2, NSMAF, KLF11, CD58, PEA15, PRR11, RAP2A, GASK1B, FAM219A, TUG1, SEC14L2, NHSL3, PHACTR1, PHLDA2, SYNC, ST3GAL1, CDC42BPA, FAM131A, CHFR, ATXN7L3, HOXC11, PTPRK, FLNC, DHX37, ELOVL1, FER, CPEB4, EDEM2, GPRC5A, NUP188, ARMC8, LARP6, NCOA1, LRRN4, PLAC8L1, CCNB2, NOG, UBE2Q2, NPRL3, CD82, GSDME, HINT3, RDH11, EPN2, ABCA2, PPP1R13L, SLC36A1, GLTP, MCM2, NSD1, MEX3D, ZFP36L1, SPRTN, TCTN1, TCF7, SMG6, NCOR2, NCS1, KLF13, TMEM184B, SKIL, ANAPC1, ZNF226, C11orf68, DCBLD1, SACS, SLC25A13, DDHD2, HDDC2, CDK9, PJA1, GBP3, EIF5B, PHLPP2, ITGB1BP1, VANGL2, KIF1B, CPSF6, MOK, WDFY3, SMAD7, ALYREF, RAB3B, CAPN5, SNX13, PAPPA, BORCS8, TDG, GPN1, SNX2, EDEM3, UBB, INHBA, PDGFB, RBM12, CTC1, UBE2G2, FOXF2, PCF11, GSPT1, RPL13, SLC52A2, MELK, UBTD1, SVIL, PLAT, HIPK2, NUP50, ESYT1, PCGF3, GOPC, SCN1B, SLC2A8, JPT2, BAZ1A, RALGPS2, RASSF7, PLA2R1, CST3, ACTR5, KLF10, BRWD3, TUBA1C, STARD4, RIOK3, DGCR8, TAF15, NDUFAF3, PDLIM7, MAP7D1, ZFTA, KBTBD11, NCAPD3, C2orf69, SENP7, CALHM2, SCPEP1, TCHP, CENPI, MAPK1, CLOCK, CAPN2, TGFBR1, YWHAB, CENPT, GSK3B, RNF41, HEATR1, DST, IFIT1, NOL4L, EZR, PRKX, PDLIM2, ZNF706, PBDC1, AIRIM, CARD10, SPIRE1, TMEM158, MAP4, MALT1, KLF16, DAGLB, KLHL9, SGO2, LTBR, CNNM3, IKBIP, EIF4A3, CENPB, BIRC6, RFLNB, FHDC1, DKK1, HMSD, CLDN11, ARHGEF17, NVL, SLC22A3, PUM3, HIVEP3, DDX60L, NDC80, UBE2N, PHTF2, TGFB2, OCLN, CRLS1, TCEA2, TBKBP1, IPO7, NIN, ZNF229, UHMK1, TAF1D, HOXC8, ABLIM1, ARHGAP23, SLC25A37, ATN1, BCAR1, CELF1, RHOU, DCLK2, IFT122, DENND2A, TMEM9, SLC35E4, ARHGAP5, FAABTP, SMN2, CREB5, RHBDF2, ARHGEF26, CDC14A, RNF38, ZC3HAV1L, ATAD2, PLCXD3, CLIP4, ZNF641, EFEMP2, SH3TC1, TAF1, ZFR, PKD2, SFT2D2, RAB5IF, PTK2B, LUZP1, PPP4R3B, NEXN, STRN, NAV1, OSGIN2, NKTR, PAK1IP1, EFHD2, RBMX, MEAK7, RTN4, DNAJB5, IL24, ZBTB46, ADAMTS2, RMND5A, TAF12, MTMR4, LSM11, KIF1C, ELK3, FGF5, DPH3, MAP3K4, MACO1, PTGER4, TAP1, TMEM14B, RNF7, LFNG, SCRN1, CEP152, NT5C2, SHTN1, TRAPPC10, GMIP, DBN1, RICTOR, EFCAB14, FBXL19, FCHSD1, CHUK, SYS1, SMARCA2, PHLDB1, RHOC, POU2F1, EXOC5, YARS2, PIEZO1, TP53I11, DCN, HIC1, TBC1D23, RBM24, ARHGEF40, SPDYE6, AZIN1, UCHL5, UBE2Z, CDR2L, TBX18, FGFRL1, PLEC, RFLNA, OGFOD1, AMPD3, COXFA4L3, PCYOX1, AKT3, TNS3, CDC42EP1, ZNF609, RNF44, PBRM1, MMP13, FBXO38, LYSMD2, NPPB, EIF4G2, MED29, DEGS1, GDPD5, CHST3, CBL, RNPC3, TNIK, TRA2A, P4HA2, ATP6V0A2, SLC25A24, MDK, FAM199X, ATOSB, NSD3, NCOA5, PIGC, FGF7, BTBD2, MEIS1, TOX4, WAC, ZBTB18, ARFGEF1, ACTR10, WNT10A, PEX5, RBM14, R3HDM4, CLCN4, NACC1, CDC42BPB, MYO9A, TPM3, LMCD1, FAM91A1, TARDBP, TOP2B, USP12, KLF3, ANLN, PPP2R3A, MAP4K5, CLN6, GNL3L, CAP1, LIMK1, WTIP, SRGAP2C, LYPD6, XPO5, ALAD, CNTROB, TNRC6A, CYP24A1, PACS2, SGMS2, BMP4, ATP6V1D, ETV4, SLC10A3, IL27RA, COL1A1, ARAP3, FAM120B, CLCF1, IRF3, SEC24D, ACTBL2, ZDHHC4, PIGW, MAP4K4, BDKRB1, LAMB3, REST, N4BP2L2, ELOVL2, ABR, RRS1, TMEM52B, PLXNA2, UACA, PXK, PPP1R14B, RRAS2, ZNF827, ZBTB2, BID, PNMA1, VAV2, TRIM16, CEP97, SOX12, ATP13A3, ZCCHC10, DDA1, MTREX, ARF4, DCAF1, MC4R, RALGAPB, CLASP2, CD59, TAF13, ADAR, UBE2C, LAMC2, EIF5A2, SREBF2, ACER3, SAMD4A, PPP2R5A, SERPINA1, NOP16, DNAAF9, SAMD9L, ZBTB4, MRPL50, DPP8, LHFPL2, MSLN, PIAS3, KMT5B, SLC26A11, ETS1, GLIS3, CNPY3, S100A16, FRMD4A, LASP1, WWC2, QKI, SUOX, SACM1L, MAP1B, ABI3BP, NUP153, SLC16A3, ANO6, CCDC9B, BCL2L2, STRA6, NUP107, EHD2, ANKRD13A, CMTM3, CCL7, ARHGAP31, MRTO4, RBM25, ELF4, EXOSC10, PPIF, FLNB, MMP24, KMT2C, ZNF207, RAB11FIP5, TMEM87B, PTK7, SMIM10L1, MMP9, ABL2, SON, TGIF1, ATG7, SLAIN2, UBTF, BRK1, ABHD11, TJP1, VIM, CORO1A, MRPL58, SLC25A33, ARID3A, EIF2S3, ADAMTS1, FRMD6, EOGT, SLC9A6, SPHK1, INTS3, LTN1, VPS13B, KPNA3, ETNK1, C5orf15, EPS8L2, PSME3, TSC2, SECISBP2, ACTN1, PRKAB2, GPATCH8, G2E3, ARFIP2, TOM1L1, HPS1, ZBTB7B, ARHGAP10, PLOD1, SEC31A, DYNC1H1, PAPSS2, TECR, SEC24C, ITGB8, GLS, EHD4, CAV1, CDK13, TAOK1, FOXN2, MSI1, TCF19, SYNJ2, DCTN2, RRP36, ERMP1, SLC5A3, INAFM2, SETMAR, LRRC3, FASTKD1, DUSP8, EIF4E, CDK6, KCTD11, SOCS2, NACAD, TSPAN14, DLG1, KLHL29, RUNX2, DMPK, WNT6, BCOR, LRRC59, JUN, VKORC1L1, SRGAP2, CXCL8, ABHD15, PPM1A, BICC1, GPR161, ZNF700, AKIRIN1, MCM8, HOXB2, KCNK2, HOMER3, ZNF808, BACH2, RASGRP1, PRDM10, CDK14, PML, TBC1D22B, KLC1, RASA1, TXNIP, GLRX3, UBE2E1, RC3H2, ERF, CTPS1, KPNA1, ARMCX5, GPR137C, SHISAL1, SLC66A1, TBC1D1, POLR2B, MAFG, NET1, SFPQ, PPP1CC, LZTS3, RNF115, IGF2BP1, CENPL, GSE1, OAS3, LAYN, DUSP3, CD2AP, MEPCE, VASP, PUS7L, RECQL5, MPDZ, SEZ6L2, RAB32, PHF8, LRRFIP1, MICAL3, DCTN6, ADAM17, CEMIP, RUSC1, EXOG, ENTPD4, CLIC4, FRYL, PHLPP1, MTCL2, ITGA5, WDFY1, AURKA, EVA1A, SMC4, TRAF1, PRICKLE3, HCN4, UEVLD, MTMR2, RHBDF1, L3MBTL2, MTMR1, CXCL1, LOXL1, TSTD2, EXO5, HERC4, EEA1, GREB1L, S100PBP, SCAP, CPA4, CASK, ANKRD52, PDCD6, LACC1, TXNDC11, TRIM47, IQGAP3, LTBP3, ZNF532, LRR1, KCNC4, BFAR, MYO5A, SBDS, PEX6, TUBB2A, DYNC1I2, GABBR1, ZNF544, CHST15, ITGAM, WNT5B, GCSAM, NAA15, BSDC1, TSHZ1, COL4A5, CAMTA1, KREMEN1, INTS6, MED1, CFAP157, NIPAL1, HSPB8, VEGFB, GNG12, CDK12, AP4E1, UBA6, ZNF530, ZNFX1, GPX4, LPAR5, GPR157, DARS2, HNRNPAB, PPHLN1, DDX46, SNX12, TSC22D2, TIMELESS, EPSTI1, TTC27, NUAK1, PBX3, RUFY3, ZHX3, ANKLE2, BMPER, CDIN1, AGO4, LCAT, HGS, PSMG1, MAPRE1, ADAMTSL5, MB21D2, PTPRB, ADGRB2, TSHZ3, ANXA8L1, IER3, TPMT, OGT, SAMD1, TMEM132A, COL5A1, ZCCHC8, APAF1, RABL3, PHLDB2, TRA2B, LRRC37A2, ITGAV, KIF23, WDR77, YTHDC2, RMP64, PRPF8, CTNNAL1, YWHAZ, MRPL1, SHC3, PFDN1, PI3, KRT80, GPRC5B, POLR2J3, SLC22A2, SPRYD3, ATAD3B, MRPL24, RFWD3, SLC9A1, BIN3, SRRT, UTP20, KLC2, PDZD2, MID1, REEP3, PARP2, POLR3D, CDV3, ROCK2, OTULINL, UBP1, DHX15, ZFC3H1, VPS36, GRAMD1A, JAZF1, RIC8A, ADAMTS16, ARF3, CRY1, JUND, ARHGAP19, H1-0, MED21, AHNAK, ZHX1, SPEG, ICE1, MTAP, GLI2, TRERF1, PXN, FAM171A1, OSGEP, CDK2, IRGQ, BLCAP, BET1, CYB561D1, PARP6, MYH9, SLC12A4, FAM20B, UAP1, AP3B1, WDR48, CTSD, MYBL1, USB1, SRSF3, RANBP6, PRRC2C, SERPINE1, C3orf52, SUV39H2, SMC2, PA2G4, PRKAG2, ARID1A, ATXN1, YES1, NRAS, PPT2, C10orf67, TRMT13, COLEC10, PTPN21, METTL3, NELFE, NOL11, TPD52, SHPRH, SNX33, FZD2, PMEPA1, WT1, STARD13, ABI2, PPP2CB, STXBP5, PRAG1, PLIN3, AJUBA, RIN2, RNF40, ROS1, VEGFC, FARP2, USP2, WDR4, ACTR3, PITRM1, FILIP1L, SRGAP1, PTGR3, IL7R, BBLN, FBLIM1, PPM1B, MSL1, NDST1, HMGA2, SRD5A1, RAI14, DAXX, CCSER2, PIK3CD, GTF3C3, DYNC1LI2, CAPZA1, NUDCD1, CNTN1, RAB30, PTPN9, PAFAH1B1, ZNF587B, C4orf46, DOCK7, INPP5A, PITPNB, ALG11, S1PR3, STK10, CORO1C, SORBS3, BZW1, ASAP1, HYCC2, PHF19, MYO9B, ADAMTS5, PIP4K2C, NR2C2, GNB4, MRPL39, KANK1, AMMECR1L, PSMD1, KIF3B, RNF19A, KLHL36, ROR1, KRT17, NOVA1, ALCAM, MRPL33, BCLAF1, TSPYL4, TRPA1, FUBP1, MMAB, ANKRD1, ING1, PRKCD, C6orf89, ZNF841, GLCE, OGA, COPS5, DDX47, RTN2, CBX1, ALKBH8, TMEM167A, ATP2B4, UXS1, ZCCHC14, DLGAP4, GCH1, GCNT1, DPP4, PGM1, TCOF1, SH3BP4, IL32, TMEM217, CYP1B1, ELF1, ANXA8, OGFRL1, DCBLD2, EIF3J, ABCE1, NPEPPS, MTA2, PGLS, WDR81, ZSWIM4, BAIAP2L1, HOXA4, SNRPD3, WDR54, TECPR2, TTF2, RAB22A, NHSL2, MISP, SASH1, HSPA14, TP53INP2, TTC17, SCYL2, CSE1L, PLPP3, ARRDC4, TUBB6, LBR, PPP2R5B, LOX, ZNF407, ZNF703, HMOX2, PLCB3, KPNB1, TDRD7, SP110, RNFT1, ZNF638, TMEM154, HAT1, IPO11, SRSF1, POLR3B, DEPDC7, PDE12, NAP1L4, SLC35G1, PROSER2, RBMS2, NFATC2IP, WDR43, KCTD9, PPP2R1B, NAB1, SHLD2, DONSON, DAPK3, PHIP, KMT2E, SMIM12, SAMD9, OXTR, TPM4, DUSP14, PALS1, TBC1D10A, IL11, SLC1A4, NR3C1, TGFBR2, TCF3, IWS1, MRTFA, PEAK1, STX2, PALLD, NEDD9, VCAM1, TMEM69, RBFOX2, QTRT2, HMBS, DSN1, PKP2, CYB561A3, BOK, ASCC3, NIPA2, S100A6, MICAL2, CAVIN2, CENPK, HNRNPM, NFAT5, ACVR1C, CDKN2B, SFXN3, TNFRSF12A, CLDN1, AK4, COL4A6, EMP1, OPA3, ERICH1, TEAD2, NRP1, DDX21, MN1, PTPN11, UBR5, BCL2L1, PDLIM4, SYNGR3, UBAP2, TIMM10B, CHST7, GDF6, SOX13, FDPS, TACC3, YWHAH, CD276, RCOR3, PPP6R3, ATAD2B, MYD88, GPRIN1, IPO5, MGLL, SNX17, TIMM8B, DCUN1D4, CXXC5, LNPEP, P3H2, BSG, PDGFA, MSANTD2, KLF6, ZNF107, BFSP1, SLC9D1, FJX1, TAB2, TAFA3, VNN1, ACAA1, KLF7, EXT1, DCTPP1, MX1, AKIRIN2, BAIAP2, TBC1D9, HCFC1, SPC24, NOL8, MRPS24, MAPKBP1, NFE2L3, TRIP6, PKP4, NPTN, HOXA3, PRR5L, EP400, NMNAT2, HELZ2, UGP2, CXCL6, TERF2, DNAJC17, HCN3, IFI44L, CRCP, CTDSPL2, CAVIN1, PLAUR, SMNDC1, MMP1, IKBKE, FBXO3, ABI1, CARD19, CAMK2A, CNRIP1, MLLT11, IL18, CBFB, RAB15, FMNL2, KPNA4, CMC2, MYADM, SMS, MAPK6, SMURF2, BACH1, MTCL1, SLC61A1, METTL4, S100A11, SASS6, GJC1, MIGA1, SOD2, GLIPR1, DMXL1, QSER1, TRNT1, RBPMS, POFUT1, PPP2R2D, TPM1, LIMD1, ESM1, THSD1, PNPT1, NOTCH2, SEC14L1, MMS19, ARSI, POLA1, WDTC1, AP1M2, KRT34, PRDM15, CAMK2N1, SLC12A8, CLEC16A, DEXI, ALPK2, PAQR3, SRSF10, METAP1, LYSMD4, AATF, ZNF655, TP53BP1, BUB3, MAN2C1, PPP4R1, SEMA3C, TMEM179B, CYCS, PDGFC, ELOA, HCFC2, TLCD3A, WDR62, SMC6, SPAG5, MICALL1, PPIL4, PTRH2, MGAT3, SLC25A22, ORMDL3, FLOT2, DHX33, CASP4, RAP1GDS1, SMAD3, PLEKHJ1, SPON1, MAN1A1, MYO1B, UBALD2, NUP85, MYBL2, WAPL, KIF20B, AMZ2, BTRC, ZWILCH, PIP4P1, CAV2, UBE2H, RAB7B, ERRFI1, F2RL1, ARHGEF16, NAV2, TLE4, PARP14, PKMYT1, TAGLN2, FLVCR1, RPS6KA4, HAUS2, PTPRH, SLC7A6, KIF4A, TNFRSF9, TRIO, USP16, RASA2, MFSD1, CREB3L1, HNRNPH2, NFKB1, ELL2, MARCHF4, IGF2R, CYTH3, PPP1R18, DDX5, HES4, CHORDC1, SRC, FGF2, MYL12B, C10orf88, RUFY2, TGIF2, MMS22L, TFE3, MAP4K3, PHF23, BLZF1, ZNF316, DIAPH3, TOMM70, XPO1, TNFSF4, LHX9, MVB12A, PNMA2, C6orf141, NME3, FASN, MTHFD2, PLPBP, IER3IP1, SPOCD1, MMGT1, TUFT1, PPP1R3C, SEMA7A, ZC2HC1A, COL4A1, S100A3, PTK2, DUSP1, TIMP3, HIVEP1, ELF2, GNL1, MAP3K7CL, NF2, ESRRA, SLC30A6, NUP93, SEC24A, BASP1, AAK1, DDAH2, LRCH1, GTPBP8, EGLN2, LRIG1, RACGAP1, RAB5B, MANF, ALDH1A3, RNF34, EPHB2, AP2A2, MPZL1, OXSR1, ARMCX2, COL16A1, VOPP1, DENND5A, NEDD4L, MSANTD3, LIX1L, CLCN6, STAG1, NUDT4, CCZ1B, MED14, WDR1, THOC1, RPE, TLNRD1, TNC, JPH1, NGF, DNAJC16, GEMIN4, KRT7, OTUD5, RBM4B, GDE1, RBM18, SERPINB8, ADAM12, PXDC1, SYNJ1, TNFSF18, SLC35A4, RPS6KA3, IQCJ-SCHIP1, ZNF143, CARMIL1, SHCBP1, CRLF3, BARD1, BEX3, PWP1, GRN, DOCK5, NCBP1, SLC38A10, STK38, LRRC42, CANT1, ACVR1, YIPF2, MMP3, GADD45A, NOAZFP, B4GALT1, CLIC1, ERC1, ENAH, BCL9, ARFGAP3, PLEKHF2, ARHGAP26, PPP1R12A, ZYX, GTPBP2, SLC41A2, TMEM164, SLC43A3, BLTP3B, OTUD4, TRRAP, HBEGF, TPX2, DNAJC7, CIC, ALMS1, UCK2, ACOT9, TGOLN2, INPPL1, SPANXB1, NOL12, EMP3, CACNG8, RHOQ, SERPINB3, DLX1, TTL, PLEKHG3, PDLIM1, SWAP70, IMPDH1, RILP, LRIF1, OSR1, RNF150, SLC71A2, PAN3, SH3RF1, G6PC3, JMJD1C, PRC1, BDKRB2, CD44, ITGA2, CENPE, RGS12, DGCR6L, SCFD2, CHD7, TXNDC9, TMEM102, TXNRD1, SLC16A2, PAX8, NFATC4, TRIP12, TYW2, AXL, SH2D4A, DLG5, PRP4K, PARP12, SERPINB2, PCIF1, KMT2A, FOXQ1, PURB, PPTC7, RAI1, IL18BP, KDM1B, SLC37A4, SPDL1, AP3M1, LIG4, DGKH, BRD9, ZDHHC5
Column: pnas.2607561123.sd03.xlsx-91_OverlappingGenes-Unnamed_4

Paper: PMC13505988 (part 1 of 2)
